Source: Rummagene, which extracts columns of genes from supplementary tables. Genes are given as human symbols even where the study used another organism, and not in the table's order.

Genes (1022): MAP3K1, HYDIN, ZNF57, PTER, CHERP, PON1, LIMCH1, KHSRP, UBE3C, CHMP4C, SORD, SNX1, RBM33, ARFGEF2, BARHL2, SASH1, LHFPL5, FAF2, VEGFD, POP1, CSTF1, FBXO17, SLC38A10, TXNRD1, ZNF785, ZNF229, TFAP2B, TRAPPC5, MTREX, CHKA, OSBPL1A, EFEMP1, CLK4, ENPP3, KRT38, DCAF12L1, NLGN3, KIAA0319, FLVCR2, ZNF607, CCDC148, RPAP2, LCN1, RIPK1, TMEM260, UBA3, SMAD3, FOXI1, MARCHF10, COL6A1, OR10T2, TAF15, INSR, HAO2, FBXO21, LDHB, TRPM6, ESPL1, KMT2E, STX3, IFT74, AP2A2, CDH17, SGCE, R3HDML, UNC79, AHI1, KMT2D, ANKRD17, TDG, PRAF2, DGKQ, CYFIP1, NPAS3, VPS13B, IL12RB2, PCDHB4, ASGR1, FAM209B, CHD1, RALGAPA2, SPC25, TRABD2A, ZSCAN2, CKMT2, GMPS, CDAN1, SIGIRR, APEX2, CRACR2B, HFE, RPL7A, MOSPD2, TNFRSF11B, OR5C1, CA4, PPM1E, HEATR5B, TNR, SLC9A4, FBXL7, TIMM50, ARIH1, CHD9, MYOF, DENND3, URGCP, RGS14, KIAA1217, NMT1, ZNF792, MEN1, DMAC2, DGCR8, BRPF1, STRADA, CLMP, CCDC116, MCPH1, VCP, ITGA11, MOGAT3, PKD2L1, STAG3, PCNX2, PIK3CA, PTPRD, ZNF687, ZNF780A, TXNL4B, ARHGEF39, RPS3, USP24, PHKB, ACACA, PRG4, SENP7, KCNN3, ITGAX, ILF2, HERC6, KSR2, PLBD1, SLC7A1, MAPKAP1, RMP64, CEP57, CDK19, AKAP4, GNAQ, GFPT2, C2CD2, GLB1, CHD2, FAM162B, PPP1R21, ANO1, PYGM, ANK2, ARHGAP1, CASP10, CTPS2, MOCOS, SCN7A, HTATSF1, WBP11, PCDHB14, CDK14, PABIR2, TBC1D4, CXCR1, ERBB4, FLII, C1orf174, TSHZ3, RUVBL2, CCDC90B, FER1L6, STK35, ANKRD36, ADGRV1, MEP1A, OPTN, IFIH1, KPNA2, PATJ, CLVS1, C1R, CAPZA2, WDR82, BABAM1, ROS1, CDHR3, TSSK3, CFP, GSTM4, ZBTB41, MYBPC3, PAQR7, TNFRSF1A, BEST3, ALPK2, TTN, MICAL3, LHX2, SNTG1, GCNT3, TUT4, SYNE1, VWCE, PER3, ABHD17A, SYNPO2, FEN1, GABRB1, ADAD2, MOB3C, TPH2, EPS8L2, TXLNG, EXT2, HDAC10, FRMD5, FUCA2, MMP10, SPTLC1, HOXD12, KIF16B, ZNF708, ZNF780B, HOOK3, KRT6B, RFX4, SPECC1, TRAP1, LRIF1, LIPE, MAPK8IP3, WSCD1, ARFRP1, C3, PKD1L1, VRTN, DNAH10, DDX43, FLG2, SIDT1, ADGRG2, TEAD2, DMXL2, VAMP2, ROBO1, AKAP12, ARHGEF40, CSTF3, NISCH, SRI, GAREM1, SNX2, PCDHB10, TNRC6A, ADAM28, CCDC18, ACOT9, CMA1, L1TD1, OTUD6A, GGT7, DCUN1D2, TNPO1, PRKCG, ITGA3, TRAIP, CHIT1, NCOA1, AGFG1, CARNS1, LILRB1, NR1H3, HERC1, PTAFR, ACACB, PRKACG, ZBTB11, LRRK1, PANK3, SLC9A9, ACTN4, NEXMIF, ZBTB18, TNNT3, FGFRL1, SBSPON, IQSEC2, CCNG1, KIFC2, HLA-DRB1, LMF1, PRKRA, SSB, TAF1L, CNGB1, AKAP6, HECTD1, HSD17B4, MICU1, SLC16A3, EMID1, SCCPDH, TSC1, SPATA13, SHANK2, MLLT10, CAPN9, ZW10, VIP, MIXL1, APEX1, PNN, TTC8, LMNB2, LMTK3, HTT, RIMS1, SUCLA2, VAMP8, DNMBP, TDP1, F5, FBXO7, NUCLEOLIN, MRPL18, DPYSL5, TLK2, AADAT, TEKT1, ODAD3, KCNU1, MEX3B, PWWP2B, PGD, RNF6, CAT, FBF1, HCFC1, SKIC8, DNAH8, FOXN4, KALRN, PDE4B, BRWD1, ZNF611, TEX2, SV2B, CBX3, PLD5, ARHGEF1, FANCE, SLC17A6, KMT2A, GALNT9, GK2, ENC1, CHRNE, ZNF529, DOCK7, PFKM, POGK, SFMBT2, SEC22A, BLTP2, PLCD1, WDFY3, RASSF9, TBX4, CHRDL1, REC8, TRIM51, SETD4, VPS26C, KBTBD4, THSD7B, CTNNA2, COL8A1, RYR1, RPRD2, SOAT2, NIBAN3, VIPAS39, ZFAT, CACNA1F, FAM199X, UNC5C, TNFRSF21, MAP3K3, TRIM62, SYNGAP1, EIF3B, DZANK1, EPHA5, CDC14A, FBXW7, MED13L, MTOR, UBTF, GZMH, PRP4K, NDUFS1, SUN5, BTBD7, RPGRIP1L, POLR1C, HLCS, AVPR1B, RFTN1, STT3A, ZNF823, METTL25B, UBQLN3, CA5A, HSPD1, AKR1C8, OR2M5, ME3, VIPR1, PLS1, SLC28A1, KLF9, ENTPD7, PFKFB3, SPTBN1, GLI2, WT1, NME7, CIT, TRPV1, KCNK5, TBC1D1, ANOS1, EXTL3, NRP1, HECA, CACNA1D, SLC28A3, UTP14C, ABCC10, OR1S2, C8A, TF, SLC12A4, CMKLR2, JCAD, COPB1, PLXNA2, PICALM, SERINC3, IRX4, KLKB1, MADD, SMG1, SEC61A1, SKOR1, DNAJC4, NIPBL, FHIP1B, BFSP2, HEG1, LDLR, SEPTIN6, GPATCH2, ALG6, KLHL40, TTF2, UTP20, PCDHA7, THY1, GSPT2, MRPL47, LEPR, SH3PXD2A, GLO1, TSHR, PRRC2A, FAT2, OR5K3, ATR, PTPRM, RRP9, CPSF1, MUC5B, AEN, ZNF608, VTN, POTEF, SCAI, KIF6, FNDC4, FRMD1, RLIM, PATZ1, SYT14, PARP2, AFF4, DNAH2, MAOA, PRODH2, ADGRB2, SPEN, FANK1, HSD17B13, PHEX, PMPCB, ZNF829, CUL1, FAM120C, ALDH3B1, AAK1, DSG4, DHX40, RTEL1, MMP14, WEE1, TRMT61B, CAPN15, PGBD1, NOTCH1, FOCAD, EFCAB14, CC2D1B, GRHPR, ADGRA3, COL16A1, KIT, ZC3H13, DGCR2, NUF2, DENND1C, CADM1, ANKRD11, SEMA3F, ARHGAP39, NEFH, BNIP5, LHX3, MAP7D2, TAS2R13, GCN1, CYB5R5, RIDA, MTCH1, FILIP1L, DDX56, DENND2B, DGKD, AKAP8, AKT2, AREL1, AP2A1, BOD1L1, SLC5A10, ABCD4, LTBP3, RCBTB1, ARID1B, NUAK1, RAB3GAP1, PLXDC1, TBC1D13, KLHL1, DSEL, KCNN4, SNX31, N4BP2, PKD1, SPRY1, SLC10A6, ZNF544, LRRC41, ELF4, CYTL1, RADX, SRR, TLR7, ABCB5, UNC45B, RAP1B, DMPK, SCN10A, SMIM43, DDX17, FAAP100, CYTH3, ARHGEF11, TRMT2A, CNTN4, RIMS2, ZNF418, NXPH1, FAM217B, MAG, CCSER1, INAVA, FMNL1, TPSAB1, CYFIP2, PRR14, CDH9, JADE3, NDUFAF1, ZNF711, SESN1, HIVEP3, CORO1B, ANKRD13A, TUBB4A, KRABD3, UGT2B4, VPS51, MYH3, BLTP1, PLCD4, OR5H6, RPE, KIF5C, CDH12, GON4L, ODAD2, ASMTL, CLCN7, GPN2, TMEM169, TMED9, CELSR2, SEMG2, TM9SF1, PSMB6, THADA, GSTM5, PPIP5K2, FASTKD4, CNOT1, RALGAPB, RAC3, HELZ, UTRN, PAPLN, CCNB3, TMPPE, SMCO3, ZNF516, SAFB, MVD, ADGRF3, DGKI, CDK8, ATP6V0A2, RNF113A, EML3, ATP13A2, RAB29, GEMIN5, ABHD2, ATG3, NBEAL2, PICK1, ANXA3, ZNF267, WASHC4, SZT2, PLCE1, CA2, ZNF800, LINGO4, NCAM1, MPPED2, AHNAK2, GTF3C4, POLR2A, FXR1, HHIP, AP1S2, USP9X, KCNS3, ANKRD10, XG, COL7A1, CNTROB, ALDH1A3, TRIM16, ZFR2, WNT11, ATF5, GGNBP2, NUP210L, PSG4, ST14, THOC5, INPPL1, FYB2, EPB41L3, CYP19A1, PLEKHG7, SART1, SRGAP1, PELO, GALNT14, PTPRZ1, RASA2, APOL6, YTHDC2, ARHGAP22, FAT4, FADS6, EDRF1, PABPC4, CAMSAP1, TOR1B, PFKP, PSPC1, ADAMTS20, NYAP1, ARF3, ACP4, USP10, IRX1, CDKL4, MDN1, CCDC59, INPP5K, AKAP9, PRKG2, FOXP2, RAB27B, RNF121, CMTR1, ZMIZ1, TRIM67, SARDH, CACNA1S, RAVER1, ATRX, DNAH17, CORIN, JAKMIP2, IL18RAP, ATP2A3, TCEAL5, SF1, CAMK2B, PLEC, NPL, L1CAM, PPAT, GPAT2, FOXP3, ACTN2, ARHGAP32, PCDHB2, RSAD1, LAMP3, TIMM13, CCDC62, CUX1, POLDIP2, TBXT, PRKDC, FLCN, ZNF486, CAPN7, REXO5, PREP, INTS13, SPTA1, PLEKHA5, RPGRIP1, TET1, NCKAP5, HTR2C, RNF213, NCLN, MIER3, DCST1, ZNF8, PTPRH, CDC50A, PCDHGB6, ABCA13, ZZEF1, B3GAT1, CDH1, ALG13, CASP14, VPS54, ANPEP, HMSD, GABPB2, UBE4B, GNL2, CCDC88C, MST1, TPTE, MED16, TRMT5, PPP2R1B, SNED1, ESYT1, CYP39A1, OR8D4, PSG1, SF3B3, PLG, RECQL4, PRDX6, ZNF558, THBS3, KCNJ14, N4BP2L2, CLCN5, MYH7, GPR39, RHEX, SVIL, FREM2, LAMA3, ITGA1, HNRNPC, EPN3, ACRBP, ZNF586, CEP170, HCRTR2, RP1, DENND2A, ARHGAP30, RNPEP, COL5A2, ROBO2, NT5E, NQO1, ZHX2, SCN11A, TIPRL, SLC26A8, PTGFR, MUC17, RYR3, OBSCN, SLCO4A1, GANAB, CSMD1, RHBDD2, C19orf44, MRPS33, ZNF506, ASB1, MUC16, IGSF3, OSBP, ATG16L1, AKAP13, NYAP2, PCDH10, SREBF2, GSK3A, KNTC1, SLC24A1, HOXA2, TNN, IL18, RUFY3, XCR1, SLC47A2, PDE6A, TECTA, LTK, CDC27, POPDC2, IL36R, TBL1XR1, KRIT1, CELSR1, SULT6B1, MAPK4, RIOK3, PKIA, SAXO5, FBN1, COL11A2, PLXNA1, CTDP1, NFXL1, MECR, FRY, COL4A5, TECR, HERC2, ACKR4, MBD2, SBNO2, LILRA4, IGFN1, NOS3, BRPF3, HELZ2, FCGBP, ECHS1, DNAJA1, EIF4G3, ZMYND8, MYO9B, TYRO3, PARP10, KYAT1, CNTNAP3, STK33, VPS13C, PTRH1, PTEN, HSPA9, ADGRG4, NDEL1, TRPC7, KHDRBS3, TMEM69, BRCA2, WDR36, EMILIN3, SECISBP2, ABCA7, ARHGEF26, LCK, LRRC30, RASSF3, PHACTR4, SETD2, EMD, RB1, TEX35, EVL, LRRC8E, MBTPS1, KMT2C, NDUFS3, INPP5A, LONP1, MUC2, VEPH1, FMO5, ESYT2, PELI3, ZDHHC1, FAM241B, SYDE2, KANSL1, CCDC6, ECH1, ZKSCAN8, NEK2, ZNF329, AGAP3, PRKCSH, POU3F3, WDR59, PRPS1L1, YLPM1, MAP7D1, KL, PTPN12, GUF1, SUN3, CEP192, RHBDF1, TMEM178A, BDNF, MAP3K4, BBX, AP4M1, ARHGAP36, HNRNPH3, CCDC185, CPT2, RAI1, ITPRID2, SPATA31D1, CC2D1A, IGF2R, LRRC14, CHRM5, KCNN2, AHCTF1, CHD8, GRIN3A, PPRC1, CFAP69, ZNF684, ZNRF2, ACKR2, PES1, AP3B1, MADCAM1, PACSIN2, RPS6KC1, BCL11A, DMD, DUS3L, CABP4, MPRIP, PLCG2, MCCC1, B3GNT3, PLPP7, TAF3, NT5C3A, INCENP, MCM2, SKA3, DCT, NDRG2, CASP8AP2, POLE, AQP3, LRRC52
Column: 41523_2021_278_MOESM2_ESM.xlsx-Supplementary_Data_1-Unnamed_6
Caption: We achieved a mean sequencing depth of ~**1**  Supplementary Data 1

Paper: PMC8169683
